Paper: PMC11408633
Source: Rummagene, which extracts columns of genes from supplementary tables. Genes are given as human symbols even where the study used another organism, and not in the table's order.

Column: 41467_2024_52487_MOESM1_ESM.pdf-4-Atom
Genes (7): C2 C3 C5 C6 C7 H1-0 HSPB8
